Paper: PMC11931664
Gene lists read by software from the paper's tables and supplementary files (Rummagene). Names were converted to human gene symbols, whatever the organism studied; row order is not kept.

Column: med-2024-1117-sm.xlsx-S2-S2_DEGS
Genes (8): CXCL10, KCNN4, KIF6, MRO, MSX2, PITX1, UTP15, ZNF560
